Paper: PMC11793774 (part 16 of 25)
Gene lists read by software from the paper's tables and supplementary files (Rummagene). Names were converted to human gene symbols, whatever the organism studied; row order is not kept.

Column: ppat.1012456.s012.xlsx-CD163-MRC1--Unnamed_0
Genes (924): BCL2L1, ANXA2, MCM7, SPTBN1, ADAP2, RPL37A, PLAAT4, CTSL, NCF4, FXYD5, ATP5F1D, ANP32B, DPP7, ODAD3, RPN1, HEBP2, MT-CO3, SIRT2, NOL7, GLMP, PROS1, HVCN1, RPLP1, COPZ1, TAF9, NENF, GPX1, ABCG1, WASF2, MT-CO2, ACAP2, MT-ATP8, CXCL10, PLP2, AP3S1, TMEM65, CYC1, CYP27A1, DOCK2, MRPL57, VAMP3, EIF3F, HNRNPK, RAB2A, G3BP1, DCTPP1, CLTC, CD44, DPY30, COMMD9, MVP, MORF4L2, VASP, DAZAP2, NOP53, PSMB8, TAPBP, NCF2, FUCA1, PPP1R15A, BECN1, CAPG, LIMD2, WAS, RPLP2, RPA3, HNRNPF, NDUFV1, RBM8A, HNRNPA0, CKB, NDUFAF8, LMNA, IL7R, RNF141, PVRIG, CHIT1, MSR1, MRPS18B, ADA, YJEFN3, RNF7, RARRES1, CALM3, MT-CO1, PLAC8, AP1S2, DNASE1L3, EIF3E, TUBB, TMOD3, DUSP1, STX7, UBE2E2, MS4A6A, MRI1, EEF2, SAR1A, MPV17, YWHAB, PSMD7, CCPG1, EIF4G2, YTHDC1, KRCC1, IL2RA, MCL1, GADD45B, CD36, SNX17, PSMB9, UPF3A, POLR2I, GPR34, FOSB, HOOK3, HEXB, EFHD2, ANXA11, NCKAP1L, NR1H3, TAGLN2, DPM2, URI1, EIF4B, CAPZA1, CYBA, NUB1, RAB14, RAB32, UBE2S, CXCL16, FTL, TMEM147, SFTPB, JTB, SH3BP1, RPS4X, NECAP2, NPC2, SSU72, COXFA4, FUOM, BTG2, FNBP1L, LRRFIP2, SVBP, CNN2, CNDP1, SLC40A1, DNAJC8, RPS23, LRIF1, POLE4, SSNA1, SNRPB2, TXNL1, ZDHHC3, UBB, SRSF9, ATP5MC1, FCGR2B, TXN2, PLIN2, MED8, OAZ1, MRPL18, TCEAL9, CD81, EIF3L, SFT2D1, BLVRB, MT2A, GYG1, PPP4C, ERGIC1, OLR1, DYNLRB1, RBM39, RETN, UBL7, VAMP8, OS9, ELOVL5, DNAJB1, MRFAP1, PSMB10, RAB20, ZFP36, SNRPE, SSBP1, PTMS, KLF4, XRCC6, TBC1D20, RELN, VAMP5, PDLIM1, TAF10, CTSZ, NDUFA2, MT1E, PYURF, RPL28, TPT1, IFI27, RHBDD2, DDX3X, YBX3, TIAL1, SEC61B, BHLHE41, YBX1, CAPN2, RAB10, RGL1, BNIP3L, SLC25A10, MRPL36, MPC2, GPBAR1, RPL6, RPS5, OSBPL11, FYB1, SLC25A1, SYN2, RPL13, STAU1, PRKX, MOSPD2, RPS7, OSBPL2, ACTB, AUP1, AHNAK, GTF3C6, BASP1, UBE2L6, SMIM29, EEF1B2, ETS2, MRPL14, SRI, STIP1, CTSB, TMSB10, SDHD, PIP4K2A, ARHGDIB, AKR1A1, SDC2, SRP14, SCP2, LAIR1, RPS4Y2, LAMTOR2, RAD23B, OSTC, MBP, WDR1, LAPTM5, SNRPB, PRDX5, PSMB1, MGST3, PSMD9, PABPC1, PDCD10, IKBIP, CD14, ALOX5, LITAF, ITM2B, SND1, SYF2, MT-ND4L, LAMTOR4, TNFSF12, CFDP1, SNRPD2, UFM1, CMTM6, CSK, CHMP5, COX7B, TSPO, ATP6V1C1, ACTR3, RGCC, IFI6, DDOST, POLR2E, CORO1B, TIMM8B, TEX264, CSRP1, UBE2I, RMDN3, CCT2, NDUFB4, SAMHD1, CBX3, CKS1B, GUK1, PLA2G2D, RAC2, SMAP2, CD47, SDHB, ARPC5L, TMEM14B, ASAH1, SLC29A1, TNFRSF21, CXCL9, ANXA6, TECR, SLC25A6, TLN1, CHI3L1, PSMA7, CCNI, ACAD10, GSTM4, GNS, LAP3, NINJ1, CAMP, TUBA1A, COLEC12, HMGB1, CAP1, TINF2, CTBS, CASP5, CLTA, IL1B, PNRC2, SELENOK, HPCAL1, MIMS2, BAG1, NDUFA12, CD68, RNASEH2B, CIAO2B, TMED2, CCDC59, MICOS13, LIPA, RILPL2, SLC3A2, YWHAE, COX5A, HSBP1, HPGD, RNASET2, RPL22L1, GBP3, PGD, PSME1, ZNF706, WDR83OS, RABAC1, PRKAR1A, GNPDA1, ATG3, CPM, HMOX1, XRCC5, CLINT1, TRAM1, MDH1, RAB18, LSM7, KXD1, RNFT1, NFE2L2, NDUFV3, RNF181, PJA2, GATM, CS, CD177, GIMAP4, ARHGAP18, PLEKHO1, PPIH, FDFT1, NAA20, HERPUD1, MAP3K13, RTN4, UHMK1, PHB2, KHDRBS1, PSMC2, LPXN, YY1, HSPB1, RPS24, LAMP1, ATP6V0A1, CIMAP1B, SLAMF9, NUCB1, UBXN1, IDH1, HSPA4, LAPTM4A, HIGD2A, BOLA3, TRAPPC5, CIRSR, FAM107B, NCOA4, MT-ND4, ARL5A, SEPHS2, SH3BGRL, MRC1, RUFY3, GSTP1, ATF3, SNX1, RPL15, ATP6V1D, SON, HOPX, FOS, AP2S1, KLF6, AKR1B1, CELA2B, IRF1, DDX39B, GPR137B, SEC13, COMMD4, PSMA4, CITED2, PSMA1, OTUD1, CD48, VDAC3, EIF4EBP1, TEX30, TPD52L2, NDUFS7, S100A6, OSBPL8, SNX6, CD53, ATF4, HEBP1, RAB4A, GNPTG, ID2, SPMIP1, COMMD1, DARS1, CFAP36, CEP85, HINT2, BUD31, STAT1, MT-ATP6, COX6C, LTA4H, RPL18, COPE, CD52, TOMM40, CTSH, CCDC124, MPEG1, SNX3, ZFP36L1, RSL24D1, CAPZB, EMP3, MATR3, VIM, BTG1, RPL35A, HNRNPA1, DNAJA1, GGA2, MAPRE1, MRPL17, SNX5, MX1, ADI1, DHRS1, DBNL, RPL10A, SRSF10, PPP1CC, RPS18, ADIPOR1, APOL2, PNPLA2, FKBP1A, EIF6, PSMA5, RNASE1, LGALS3, ALDH3B1, NDUFA5, CYB561A3, PRDX1, TBC1D24, MRPL11, MMD, HSD17B11, PSME2, PTPN1, FAM89A, ATP5IF1, IK, ADA2, QSOX1, STX11, CCT6A, ARPC3, MARCHF2, CD209, GLIPR1L2, HBEGF, GLTP, UBE2V1, KYNU, NAGK, CYBB, PRKAR2B, DDX17, CWC15, LY86, PPP2CB, RPL23, APOC2, CLTB, RPS9, RPL31, SMIM19, NDFIP1, NDUFA1, RBIS, PRELID1, SUB1, CTSA, MGST2, SRRM2, RPL5, IDH2, RBPMS, SCARB2, ENY2, HDDC2, IFNGR1, TMEM176B, ATP5MJ, PSMD2, EEF1A1, GPNMB, CDA, MOCOS, WIPF1, EPAS1, TUBB2B, TMBIM1, PARK7, ZBED1, RNASE6, MRPS26, GSTK1, ADK, ITGB1, TIMP3, PSMB3, HNRNPL, YWHAG, MRPL53, FNTB, ALOX5AP, LILRA3, NDUFB7, TMEM123, TCEA1, SERP1, AIF1, SEC62, SMDT1, CD151, JUN, RPS8, ANP32A, ACSL4, CCDC50, UCP2, SRSF7, COX8A, PTPN6, ARHGDIA, TSC22D3, EIF3H, NDUFS8, DOK2, ACP5, TM9SF3, BBLN, POLD2, UBD, CACYBP, UBXN4, MT-ND5, SP100, S100A4, TRAPPC2L, RPS26, GPX4, EIF4A1, TUBB6, CHP1, EIF3M, AGER, PPDPF, SRRM1, DBI, PRPF31, NAAA, MT-ND3, TRIM22, MBNL1, HSD17B4, CCT7, CD164, IGFBP4, MCEMP1, HSPA8, MZT2B, HNRNPA2B1, PDCD2, CHCHD10, PILRA, PFAS, VCP, NDUFB11, RPS19BP1, SLC7A7, TOPORS, BPNT2, COPS6, ATP1B3, IGSF6, TYROBP, RTN3, GNB1, DUSP5, ARL6IP4, OLA1, FAM50A, LYZ, PARVG, APH1A, CFD, GALNT1, SH3GLB1, LCP2, C1QBP, CCT3, FIS1, QARS1, APOC1, BLVRA, NDUFB9, FAM162A, GBP7, C1QC, PTGER4, VAPA, VEGFB, CASP4, CD300LF, CORO1A, PPP1R18, FLOT1, IFNAR2, HMGN3, LSM14A, ATP5PF, CHCHD2, LSM4, WTAP, IRF8, RPL38, PGM1, ROMO1, TMEM150B, RHEB, PGAM1, BABAM1, DDX18, ZNF581, SEC61G, RPL10, PGLS, TIPE2, DECR2, C1orf122, GNG5, ARF4, RDH5, RBM17, DAB2, PLSCR1, BAG3, PPARG, MT-ND2, CD37, SARAF, LAMTOR5, FXR1, HNRNPR, CINP, CAT, APP, PPCS, PAK2, RPL39, APLP2, MTHFD2, RPL22, GABARAPL2, RANBP1, BZW1, REEP3, TOMM22, MS4A7, FERMT3, SPATS2L, MYL6, CD83, PSMA2, DCTN3, SCPEP1, CYB5A, NPM1, CEBPZOS, MT-CYB, ANXA1, DDRGK1, EIF4H, RPL4, SURF1, CEBPB, GCN1, UBA52, SUMO3, CMTM3, PRDX3, VAT1, DNASE2B, RHOG, RACK1, TREM1, ATOX1, RPS14, SERPINB9, FAU, APPL1, MT-ND6, MFNG, DCAF6, SNX10, ERH, RPS27L, ATP5MC2, COTL1, PDAP1, WAC, CD74, CRIP1, PUF60, RPS3A, POLR2G, RPL26, IL18, BCL2A1, TIMD4, SLC25A43, IGBP1, GRAMD1A, HACD4, NDUFB3, MCUB, NAP1L1, HSPA5, JUND, HCLS1, MGP, FNBP1, RPL12, RPSA, EIF3J, BCCIP, AMZ2, PPIA, FTH1, SLX1A, RAP1A, TPM3, ARF1, HSP90B1, KLHL23, PSMA6, LRPAP1, HSPA9, AKR7A2, APOL6, EWSR1, RALA, PLAAT3, HSF1, RGS10, APOE, RAB13, TMCO1, UBE2L3, NAA38, TXNDC17, CLEC12A, SH3BP5, PHPT1, GTF2H5, GPSM3, DHRS7, PLAUR, HNRNPH2, DYNLL1, LAMTOR1, RBX1, MYDGF, GLIPR2, MKKS, FABP4, RPL23A, NDUFAB1, TTC1, ANXA5, HSPD1, CREG1, CASP1, UBE2D3, AGTRAP, CISD2, RPS6, SERPINA1, NDUFC2, LSM6, APOC4, NADK, SLC11A1, NDUFA8, GSN, STRAP, ADIRF, DYNC1LI2, PCBD1, GRN, GAPDH, UBE2B, SKAP2, CXCL3, ZEB2, ATP6AP1, PSAP, MT1X, RALY, RNF130, POMP, SPG21, ALDH1A1, NCF1, G0S2, SEPTIN9, CD63, CBR1, GADD45GIP1, GUCY1B1, ACTN1, S100A10, H2AJ, PRPF40A, CXCL8, RSU1, COPRS, GID8, RTL8C, RPL32, FMC1-LUC7L2, FLNA, FRMD4A, ZYX, ATP6V1B2, EIF3G, SSR2, USP36, CFP, CCL18, NTAN1, CASP12, ARL8B, IFI30, RER1, HIBADH, NXPE3, MRPL52, DAD1, DNAJA2, HSP90AA1, PSMB2, PTGDS

Column: ppat.1012456.s012.xlsx-CD163_MRC1--Unnamed_0
Genes (328): COXFA4L3, ADGRB3, ISG15, ZC3HAV1, PSME1, MITD1, KLF2, MT-CO2, CEBPB, CASP12, GPRIN3, BST2, TNFSF13B, TLR4, G6PD, FCGR1A, LYZ, S100A9, BCL2A1, SYN1, CCNH, MT-CO1, SSBP2, GIMAP8, MT-ATP6, HSPA5, MTSS1, ARID5A, NDEL1, DUSP5, CEBPD, SPATA2L, BCL3, APOL2, RAPGEF1, COXFA4, CYTIP, RB1, VPS13C, SLC11A1, EIF3G, CDK2AP2, TKT, GPCPD1, NOCT, VAMP5, SQSTM1, PLAUR, AGK, GPBAR1, AGO2, PTGS2, FOSL2, SERPINA1, XYLT1, IGF2R, AUH, OSM, NDRG1, SRI, VCL, CAMP, IFIT3, IFIT2, DNAJB1, CALR, VMA22, TRIM5, RGS2, LIMS1, SGK1, PLAAT3, TMTC2, COX7A1, MT-ND3, PRDX1, THBS1, RUNX1, IL4R, SERP1, RASSF4, IGSF6, TFEC, PLEK, JAK2, SYN2, WTAP, NFKBIA, RELL1, MRFAP1, CXCL10, BTG2, RNF213, METRNL, NFKB1, SOCS3, MALT1, LAT2, IFI35, TSC22D3, GPAT3, RPS4Y2, ITPR2, PID1, DNAJA4, VMO1, NOD2, PRMT9, CXCL8, ARHGAP32, REL, IRF7, GSAP, RIGI, EEF1A1, GAB2, CTSZ, PSMB9, ARNT, APOL6, NUB1, KYNU, G0S2, SUCNR1, S100A8, RPS4Y1, ODAD3, APLP2, NFIL3, EREG, PSMB8, IFI6, KDM6B, JUNB, DSE, MT-ND5, MX2, LAMTOR5, MT-ND2, SNX9, HSPA8, MSR1, SAMSN1, GPR65, SRGN, ATP6V1A, ALOX5AP, IL1B, UBB, USE1, NCOA3, SLAMF8, RILPL2, CDKN1A, RNASE6, PICALM, SPIDR, PM20D2, IFNAR2, IRF1, CSRNP1, PTPRJ, SRP14, ETS2, STAT1, MT-ND4, SYTL3, LAP3, RIN2, CD14, UBE2L6, PHACTR1, PARP14, SHTN1, ADIRF, ZFP36L1, CEP85, RPL6, IRF8, PLP2, SLC2A3, SERPINB10, PTGER4, TMEM176B, SEC62, SSH2, CD37, DOCK4, GPX1, MT-ND4L, SOD2, HMGB1, CELA2B, TBC1D9, ATP6V1B2, MZT2B, SPTSSA, TREM1, IER3, NDUFC2, PLCB1, SNRPG, JUN, TFPI2, PSME2, GIMAP7, GJB2, PLAAT4, IFI16, PIM3, YBX3, ATP13A3, NR4A3, MYD88, PTX3, NABP1, PSMB10, TNFAIP3, C3AR1, MAFB, PELI1, OASL, HSBP1, AREG, RPS4X, TNFAIP2, FGD4, TNFRSF1B, EAF1, CHCHD2, FN1, MX1, ATP2B1, NEDD4L, STK17A, ELL2, C5AR1, GBP3, CASP1, TIMP1, ESYT2, JARID2, SLC11A2, TXNIP, ZC3H10, RUVBL2, IDO1, SNX20, GLUL, CDA, UBE2J1, THBD, MICB, IFI27, TBL1X, DRAM1, MVP, B2M, SNX10, IL1RN, SEC61B, VCAN, MT-ATP8, ZNF703, ACTB, CPVL, APOBEC3A, GBP7, PILRA, CD44, GIMAP4, ID2, EIF3L, PITPNA, ANXA1, PSMA4, NAGA, SAMTOR, ARID5B, FNIP2, LIMK2, TLR2, TNFSF10, LILRA5, ADORA2B, GTF2H5, CXCL3, MMP19, RIPK2, OXSR1, CCL3, RPS2, HSPD1, P2RX4, ITGAV, MT-CO3, MID1IP1, HNMT, STEAP4, IRAK2, STYXL1, TFPI, PLAC8, RPL35, UBE2D1, SLC16A10, CAMK1D, GADD45B, UCP2, SCN2A, IRF9, SRSF5, CD36, HSPB1, SAMHD1, ABCA1, ICAM3, MAML3, CIMAP1B, TAGAP, TIPE2, RBPMS, OGFRL1, RPSA, EPSTI1, PLIN2, CXCL14, EEF2

Column: ppat.1012456.s012.xlsx-CD163_MRC1-Unnamed_0
Genes (1577): VCAN, RAB7B, NRIP1, CMBL, HNRNPDL, SCP2, HIPK2, EHD1, PARP6, TMCC3, SNX1, GLRX, LGALS3BP, SLC29A1, JUNB, PLK3, RAB13, SLC2A8, CTSD, SLC11A1, ANXA1, EHBP1L1, MRC1, UBE2R2, ADIPOR2, SRXN1, ESYT2, COPS2, HDDC3, PLGRKT, RPL23A, ID3, MTMR3, AGTRAP, MCL1, CCNL1, MSR1, CDC42EP3, MAN1A1, ANP32E, ACER3, JTB, MPPE1, STMP1, CCDC85B, ZDHHC6, FAM162A, WWP1, MAP4K1, PIK3R1, ST3GAL6, VPS4B, GRINA, CD52, LTBP4, SLC25A6, PCBP1, TMED3, QKI, BCAM, CHMP5, BHLHE41, NINJ2, MT1E, SLC36A4, MRPL24, PHF20, LRRC66, POLR1D, NR4A2, PRPF8, FABP5, PFN1, ATXN1, SARS1, CD9, NAGPA, TNFAIP6, IGF2R, DNAJB1, GLUL, IFI44, SMARCA5, PTPN11, CCNI, MT-ND4L, TUBA1A, CD22, CYRIA, EZR, PDK4, NFKBID, DPP9, APOL6, HNRNPH2, CAVIN2, APLP2, MORF4L1, HNRNPA0, FIS1, HACD1, PPDPF, EEF1G, DUSP5, RPL19, H1-4, RPL10, MARCO, CNOT4, RIT1, ABHD2, LPP, CD93, RAB10, ARB2A, SRRM2, SPNS1, ZNF44, CP, PELI1, OAZ1, MED13L, RAC2, JMJD1C, MFAP4, JAG2, CYSLTR1, CIAO2A, LILRA3, TARM1, MPHOSPH6, USP16, PDE4A, DHX36, ANKRD24, PSMA4, ATP6V1A, SCD, CTNND1, SFPQ, GSAP, TCEAL9, PSMB9, ARID5B, BTF3L4, SASH1, RASGEF1B, MTHFD2, ADGRE2, EPB41L3, CSGALNACT2, UQCC5, ITM2C, KDM3A, GPRIN3, RPL39, RAB8B, GPSM3, GTF2H5, ASF1A, TBC1D25, HSDL2, VWF, MSH3, COX8A, CSRP1, AHI1, DAB2, NT5C2, ZRSR2, PZP, TMEM59, MRFAP1, FBXW7, TSPAN3, POLE4, OSCAR, GNPTG, MYO1E, MANBA, VCPIP1, LRPAP1, PREX1, PLEKHO1, NDUFAB1, PRKAG2, NUFIP1, RHOA, DDIT3, DMXL2, CRIP1, NAPA, OLR1, ITM2B, RPS4X, AGO2, COLEC12, GLIPR2, ADORA2B, RABGEF1, P2RY13, RAB31, TSPO, ATP5MC3, AP2M1, KCNA3, NAPRT, TLR1, BLVRA, NDUFS6, TAOK3, SERP1, RCOR1, TNFRSF21, PRP4K, ACBD6, RHOB, SERPINE1, EIF3K, APOC1, SLC7A8, MYO1F, YJEFN3, MKKS, PRDX3, COMT, UBAC2, CRTC3, BCL2A1, TLE2, PSEN1, MT-ATP8, CSDE1, HSP90AA1, PAK1IP1, MRPL17, RGL1, APOBEC3A, RPS16, YBX3, TXNL4A, IL7R, BLOC1S2, CERT1, TIPARP, DEK, KDM6B, GBP3, CCND1, SRSF5, STX3, LARP7, SEMA4A, CTNNA1, HSBP1, GHITM, TRA2B, BST2, ITGA5, DAP, SLC39A10, TRABD, ITPR2, ACTR1A, LSM6, ABHD5, CEACAM5, NUDC, MRPS33, DYNLT3, NSL1, UNC119, PLK2, TKT, ATE1, CUX1, TIMD4, FCN3, AKT1, NRBP1, SCFD2, NFKB1, DNASE1L3, KMO, SSPN, OST4, CXCL8, CMTM7, APOC2, TNFSF12, PI4K2A, CD36, MRPL57, GRPEL1, SIPA1L1, SERPINB8, HSPH1, STX4, IL1B, SMAD1, IFI16, HNRNPF, CCNY, TMEM53, CTSL, RGS14, DIMT1, IFI27, EPB41L2, DUSP1, NXF1, FNDC3B, SSBP1, HSD17B14, IL15RA, MT2A, MCEMP1, TXNRD1, ATP6V0D1, NDUFV2, CXCR4, RPL28, ATP2C1, MX1, TPM4, FCGR2B, PHPT1, KLHDC8B, TTYH3, STAG1, PRKACB, KLF4, ADGRG6, GIMAP6, CDKN1A, SFT2D1, MTCH1, NEK7, DDHD1, IST1, PITHD1, RPL38, PICALM, GIMAP4, RPL12, PNKD, RPS7, CD14, JUN, MMP14, LSM4, TPT1, CD163L1, SENP6, RDX, TCIRG1, NUB1, YBEY, CISH, PEPD, ATP13A3, AXL, UAP1, PRPF40A, ARRB2, TFPI2, DCN, SLAMF8, OGFR, ATOX1, UQCRQ, CASP4, STMN1, LYAR, CNN2, ATF3, GSPT1, RPL22, SUCLG1, RCAN1, SESN3, ITSN1, RESF1, IFNLR1, MXD4, PSMA1, PLIN2, ANPEP, CNTRL, TEX2, P2RX4, CD82, TSPAN33, TEX30, EIF3M, RNASE6, BAZ1A, BTG1, MT-CO1, MOCOS, CALR, PPP1CA, GNB4, CAPG, HMOX2, XYLT1, C5AR1, MOB4, HMOX1, FYB1, MCTP1, MRPL21, GPBP1, UBD, RPS11, USP15, NPL, NHERF1, AMACR, GRAMD1A, TSC22D3, PLEKHM2, PFKL, ARHGAP24, IRF7, TNFSF8, C3AR1, SARAF, DUSP2, SERBP1, MAP4K4, PDE3B, PCED1B, PIK3R5, HBS1L, OXSR1, CASP12, RIPK2, MYO1G, UPF3A, CYBA, CAMTA1, KCTD20, SGMS2, SMIM15, IFRD1, HVCN1, KCNH7, IFI44L, CYP27A1, RENBP, SH3BP5, SEM1, RPL35A, SIK3, HSPD1, RPS15, SF3B2, FXYD5, PSMG3, GNAI3, CD72, RACK1, KIFBP, KLF11, VAMP4, FABP4, CALM3, STAMBPL1, EIPR1, EIF3I, RIOK1, ECHS1, GALNT12, LAP3, AHNAK2, TMEM150B, CXCL3, TNFSF13B, RPS6, LHPP, MT-ND3, ARHGAP4, TOR3A, ATP6V1G1, SNRPG, BATF3, ANO6, MT-ND5, PNPLA2, S100A8, RNASE1, CCDC59, MPC1, ELOA, NFKBIB, AREG, MXD1, RPS28, PRPF31, YWHAH, TBC1D10A, IRS2, IFIT3, CYB561D2, NPEPL1, RPL23, PTPMT1, THYN1, RPL7, HTRA1, SLTM, RTF1, STAB1, BHLHE40, ATP1A1, CEPT1, SNX6, ESCO1, NINJ1, LFNG, TUBB6, MOSPD2, ZFP36, NCKAP1L, CCL3, PLXDC2, NKPD1, PM20D2, CD69, HMGN3, COPRS, MAP1LC3B, STX11, NEIL2, RAP1B, GPR137B, CREB1, SFTPC, SLC39A8, CDA, ANAPC13, TVP23B, LONRF3, IRF1, ADAMTSL4, GPCPD1, BRD7, MIMS2, CD151, APOC4, RAB2A, CLIC4, RPS2, EAF2, MAML2, CCNG1, DEDD2, CASP5, IL18BP, SDHB, CA5B, IGF1, APBB1IP, PIM3, ICAM3, UNC93B1, IPO7, MARCHF7, EFL1, TMEM205, RGS2, IL18, CORO1B, ANAPC11, CREB5, BPTF, FUBP1, ARHGAP10, PLVAP, IKZF1, PABPC1, AP1S1, MT-CO3, KRIT1, MCTS1, FMNL1, EPHX1, AGTPBP1, OSBPL9, CALD1, FILIP1L, HK1, TRIM26, POLD4, CD68, CREBL2, AKR7A2, TRMT112, GNPDA1, SDF2L1, EIF3G, HPGD, C1QBP, MYH9, TGM2, FPR1, MAP3K8, BCL7B, MT-ND4, MAFF, DOK1, WSB1, NUP54, CORO1A, PLEKHB2, ITGA6, SNAP23, PIK3AP1, CITED2, ACTN4, ISCU, HERC4, CNIH4, DPYD, MYL12B, CTSB, ADAP2, HBEGF, MT-ATP6, G0S2, RMDN3, MINK1, ANXA3, SH3BGRL, TGFBI, ATP6V0E1, GOLGA1, GPHN, CLK1, BLTP3B, TIMP1, ERGIC1, CTTNBP2NL, RPS21, IFNAR2, BRD2, ABR, SLC16A3, C1QB, RASA3, CISD2, SGK1, TBC1D24, PPARG, NEU1, RUFY3, RUNX1, CLEC12A, ITCH, TP53I13, IER3, DNAJB6, FDX1, KCTD17, ACTB, DLD, ABCG1, R3HDM2, NUMB, ATP6V0A1, AKAP13, SON, CCDC6, RBM25, ALCAM, TSC22D2, MSL3, OSM, CFP, PCF11, SAMSN1, GAS7, REXO2, XPR1, NCOA7, HINT1, LY96, ELOVL5, TET2, SLC2A3, STAC3, RPS5, PTGDS, HPCAL1, CLIC2, SLC25A37, TREM2, IVNS1ABP, SAYSD1, MYL6, CARD9, METTL26, SOD2, LNPEP, BABAM1, CERS2, ID2, ARHGAP26, CD4, HIPK1, EPC2, GSTO1, INTS5, NLRP3, CD84, YWHAZ, TASOR, SH3TC1, MACF1, SLC25A25, DENND4A, FRMD4B, MCUB, TUBB2B, RELT, DIAPH2, PNP, SQSTM1, SUCNR1, B2M, AQP3, ACTG1, LPL, KYNU, EPSTI1, PPIC, SPARC, FAM107B, MAPK1IP1L, DDX24, THOC1, FKBP2, EEF2, SLC25A10, DPH3, YBX1, GPD2, XBP1, CHCHD10, MX2, IDH1, RAF1, SNN, SMCO4, SLC47A1, CPEB4, TNFAIP3, FOLR2, GADD45G, KPNA2, BCL2L2-PABPN1, MMD, NR4A3, PYGL, AOAH, ENPP2, SF3A1, TRPV2, HIF1A, FBXO11, AEBP2, ARNT, HCST, MT-CO2, ATF4, COX17, WFS1, CBR1, D2HGDH, TRAPPC2L, FUCA2, SAMTOR, MT-ND6, EPN1, ASPH, RPS23, ATP5F1E, RPAIN, CD80, SLC40A1, FN1, SRGN, PLEC, MFSD1, RARA, UPP1, NOP10, IRF9, GMFB, MITF, CDK14, NDUFA12, CD101, HSPA5, VMA22, PLXNB2, CCL18, CLEC4E, WDR82, SNX10, RFX2, NR4A1, HCLS1, MAP2K3, SWAP70, CCDC50, CEP85, MAML3, PLSCR1, TNFRSF10A, PARP14, NEDD9, NIBAN2, ME2, PJA2, SCAMP1, CHCHD2, PANK2, SMS, RNFT1, UBQLN1, SDCCAG8, GAB2, MRPS18A, FAM111A, BACH1, GPS2, PLAAT3, SPAG9, ANXA2, NDUFV3, ANKRD28, SDC3, TM6SF1, PDCD2, FNBP1, SPMIP1, TPM2, PCM1, IL1A, CIMAP1B, ETNK1, PLP2, NAIP, ZNF106, AZIN1, ARF4, SLC31A2, TMEM259, SP140, MICU2, TMX4, TRIB1, UCP2, ZBED1, TMSB10, PARP8, REL, CLTA, SLC38A9, CCL5, RPL13, LACTB, IGSF6, FCAR, ATP1B3, NPC2, RPS20, DHRS7, CD44, PTMS, EIF4EBP3, GK5, RPL32, DNASE2, THTPA, MGP, FOS, NCAM1, ZCCHC2, RPS8, B3GNT5, PTTG1IP, ACSL1, LUZP1, LSM7, ACSL4, SLC2A6, RB1CC1, CD5L, PRKCSH, CXCL10, ILK, IL10RA, EEF1A1, SLC16A10, PTPRC, MT-CYB, RPS18, RPL6, ENTPD1, RPL27A, APPL1, NCK1, DDX5, SLC7A7, RSL24D1, LAT2, ZDHHC3, COXFA4L3, USP3, PDLIM2, KCNMB1, CST3, GUCY1B1, GPX1, PSME1, ACYP2, GDI1, SLC39A1, MGAT5, VMO1, RTN4, BNIP3L, SUB1, RPL4, APP, DOCK4, ZMIZ1, NUDT8, CCDC57, SREK1, MAOA, SHTN1, CCR1, TMEM65, FUOM, VPS13B, SLIRP, SPATS2L, LILRA5, RPLP2, BZW2, SIK2, NDUFB7, TNFRSF12A, RAP2A, PPP3CA, TDG, STING1, KLF6, MCOLN1, PCDHAC2, SNX8, ARPC2, IL2RA, MID1IP1, RBIS, LDHA, DENND5A, CDV3, RGS18, BAG3, CBX1, ETS2, PSMA7, MOSPD3, FHL1, RBBP6, NRP1, SELENOT, CYB561A3, RPL37A, RSU1, POMP, SCN1B, NAGK, RAB11A, PSMA5, EPC1, RBPMS, MYADM, PDLIM5, GPBAR1, CXCL9, AIF1, BCL6, RAPGEF1, LPXN, SVIL, CWC15, COPZ1, FOSB, AKIP1, UROS, MIA3, TCF4, DERA, GPR183, FOSL2, TIMP3, PDCD6IP, SMNDC1, TGFBR2, JARID2, EEF1B2, TRPS1, IPMK, RBL2, DNPEP, ZFHX3, AP2A1, SNX18, CKB, LSM5, RRBP1, WHAMM, BBLN, APOL2, MVP, TNFRSF10B, LGALS3, TECR, CD300C, FPR3, RPS24, RPS3, CAPN2, PDIA6, PHLDA3, RPL22L1, PLAUR, CACNB4, PDLIM1, PTPN12, TREM1, SCARB1, ZC3H14, RAN, EIF4G2, MRPS23, TIPE2, RALY, SGMS1, GM2A, ZNF706, MCRIP2, PAOX, MNMIP1, GALNT1, ARHGAP15, EIF3D, NR1H3, COXFA4, SNX5, PDIA4, PSMD2, LIMK2, S100A2, LIPA, CERS5, TRA2A, FAU, AKR1A1, IGFLR1, CSTA, EAPP, STK17B, HAUS1, CHD3, CLEC5A, RPL36AL, GCN1, TSPAN4, PRRC2C, RPL5, NUCB1, ANKRD22, LSP1, EGR1, S100A4, LILRA1, HADHB, BID, TAX1BP3, CNRIP1, ROCK1, OXER1, DNAJA1, RWDD1, B9D2, H2AC20, ATXN2L, RASSF4, SYNJ2BP, DIAPH1, NFKBIA, CAPZA2, PSMB10, COMMD10, CHCHD6, LTA4H, STXBP2, IQGAP1, TFPI, RPS3A, NR3C1, SNRNP70, DSE, EXOC3, TMEM165, PDCD1LG2, SORL1, STYXL1, NOCT, GRN, CSF1R, ARL5B, SERTAD1, ARL14EP, PTX3, CD83, SEPTIN11, MAGED2, AHNAK, UCKL1, PLAC8, OSBPL11, LYN, ACOD1, CD209, CREG1, RNASET2, SLC67A1, ARL6, SETD5, RPL10A, ETV3, SLAMF9, CAMP, KCNJ10, OSBPL8, ABI3, PTP4A2, POC1B, ALKBH7, NUDT22, ATP5F1A, LAMTOR2, MMP9, WTAP, PARP9, SLC1A5, PLAAT4, N4BP2L2, CCNH, LYZ, TLNRD1, OARD1, SYNGR2, RBBP4, PLD3, UBA52, CXCL16, KMT2C, SLC11A2, TOP1MT, HERPUD1, CYP3A5, GPR141, SORBS3, CHP1, SPTBN1, PANK3, OTUD1, RPL31, ZFAND5, SPG21, ARID2, EPAS1, EMD, YPEL2, ATP5IF1, CAST, MAF, PARP3, BAX, RPS13, CSF3R, IL13RA1, BAG5, LILRB4, WIPF1, C1QC, RAB20, BAZ2B, MPC2, ATP11B, KHDRBS1, OSTC, QTMAN, PARVG, VAPA, IDH3G, CCDC88A, CD33, UBE2L6, YEATS2, SCAND1, VMP1, HNRNPH1, CSRNP1, LRRC25, RPL8, IER5, PRDX5, ADA, DCTPP1, MAFG, CHTOP, DRAM1, KIF13B, VCAM1, S100A6, COTL1, REEP3, DNAJA4, IKBKG, ZNF589, ICA1, TAGLN2, STAT1, RBP1, NMD3, PTPN18, HACD4, SELPLG, AIM2, BLVRB, NRBF2, CHPT1, CTDNEP1, MGST3, THEMIS2, GYG1, VOPP1, CLTC, FUCA1, RPS17, RCL1, PTGS1, ZYX, ACKR3, PLD1, LCP2, ING3, CARS1, ABRACL, BAIAP2, HSF1, MS4A6A, RRP15, NXPE3, TAF9, ASAP1, SEPTIN9, DYNLL1, CDH1, PSME2, TYROBP, UBL3, ANKRD12, CTSC, CAPZB, KTN1, ECM1, RPL13A, ALOX5AP, GPNMB, MTPN, SAMHD1, ISG15, XRN2, ELOC, HNRNPA1, NDEL1, RPL15, ARHGAP25, AMBRA1, MGAT4A, MS4A7, IL27RA, STK4, PSMB8, JKAMP, RNF213, FLVCR2, ASCC2, DNTTIP2, APOE, GADD45A, ACAD10, SLC6A6, S100A10, FAAP20, NDUFA2, UXS1, RAD51B, RPL26, MED8, TMEM14A, SMIM19, FLNA, SAMD4B, TXNIP, VEGFB, ZSWIM6, ELMO1, MRPS25, PPP2R1B, CSK, HEXB, RNASE4, RETN, ARHGAP30, RPS14, CXCL12, SEC23IP, VDAC3, FAM89A, AAMP, LGMN, RPL18, MACROH2A1, DUSP6, PRKAR1A, JAZF1, SOCS3, SHMT1, AKAP7, HOMER3, FGD4, MRPS12, METRNL, MPP1, TFRC, ARHGAP31, RARRES2, KIF5B, SAT1, MBD3, TNIP3, PSME3, CXCL1, VAMP8, CTSZ, DDIT4, CYCS, KRTCAP2, SLC9A9, GAPDH, RABGAP1L, C1D, NFIL3, JUND, CD58, RPL24, RPS9, PPIH, IMPDH1, YPEL3, UBE2S, NDUFB5, CDK19, BUD23, SNRK, VWA8, EGFL7, RALGAPA2, HBP1, ARRDC2, MT-ND2, UBB, SERPING1, CPVL, VCP, NDUFS8, EMB, CD177, PSENEN, RGCC, ITGAV, VDAC2, PHACTR2, SCARB2, SRSF4, PLA2G2D, FMNL2, OAS2, NIPBL, LMNA, ESYT1, TICAM2, CD37, BIRC2, KLF2, COX7B, UBR2, CEBPB, ERO1A, THBD, KDELR2, LRRFIP1, PADI2, UBA1, UBE2N, GBP7, ENSA, LAIR1, USO1, GLRX2, PSMA3, PIK3CD, LENG8, IL2RG, BCL3, SLC25A39, CFD, TMEM43, ATP6V1B2, MYOF, LRP1, IL1RN, ARHGDIB, AKR1B1, ADH1B, NDUFS7, ZC3H12A, ADAM17, SBF2, AKAP8L, RPLP1, SAV1, IKBIP, LIMD2, SKIL, BTG2, ELF1, OSGIN2, SF3B1, PLEK, VIM, REPIN1, TMEM106C, PARK7, ATP9B, RCSD1, TBC1D10B, CASP1, PKIB, GPR84, SEPTIN8, SIGLEC1, GNB2, MICU1, B4GALT1, NOP53, HIP1, MLEC, ATP6V1D, C10orf143, ALOX5, MMP19, COA6, ECI1, FNIP2, HSPB1, LY86, HK3, EIF1AY, SAMD9L, M6PR, NDUFAF8, MT1X, BPNT2, ATF5, EML4, VSIR, GBE1, ATP13A2, AKAP9, CYTH1, LYSET, SCAF11, RNF7, BNC2, RFNG, SLC17A5, NUDT3, RPL3, RGS10, SPI1, AGPAT2, MCM7, MTHFS, NDUFB4, RHBDD2, GATM, PPP1R15A, PILRA, ANO10, TNFSF10, APOOL, MMP2, RPS26, ZC3H7A, LITAF, SETD3, GOLGB1, FAM91A1, IRAK2, SRI, SFTPA1, CCL4L1, MCFD2, RASSF1, UBXN6, RHEB, DECR1, EIF3H, CNP, TACC1, CENPV, TRIP12, RPSA, COX5B, NOL12, TIMM8B, CSTB, SLMAP, SMC6, AMZ2, GADD45B, ANXA5, TLR2, PTPN6, PID1, GIMAP7, ZC3H13, GRB2, PSMD4, CD81, BAALC, TTC39B, ARHGAP18, PPT1, MEF2A, ZFC3H1, SDHD, EMP3, TNFRSF1A, PRKAR2B, UBL7, RAB11FIP1, FRMD4A, ZEB2

Column: ppat.1012456.s012.xlsx-CD163_MRC1_TREM2-Unnamed_0
Genes (578): MT-ND5, MS4A7, YBX3, NFKB1, COXFA4L3, DENND4A, PRKCH, RAB7B, PLCL2, ARHGAP31, TMEM176B, H2AJ, ADGRE2, MYL9, ZDHHC14, NMT1, SLBP, SYTL3, PDIA4, MT2A, LYZ, FGR, TBCB, PTPN18, PLEK, ETS2, BASP1, H2BC18, HRH1, GMFG, TUBA1A, TNFAIP3, ATP13A3, COX4I2, PRCP, MOB4, RAB3IL1, SERPINF1, ICAM1, JAG2, IRF7, NEURL3, ID3, IKZF1, IER3, ARL6IP5, GAPDH, NLRP3, TMEM219, PAPSS2, ERP29, RALA, ABCB1, SAMD9L, ARF4, DHX8, ARHGAP26, CXCR4, CTSA, ARL5A, CTSZ, SUSD4, TAGLN2, BAG3, UPK3A, WTAP, YIF1B, DERL1, PCF11, LAPTM4A, KYNU, RUNX1, CREG1, BCL2A1, RUBCNL, DYNC1I2, MTHFD2, RBX1, LONRF3, CDK14, IDO1, MT-CYB, SLC38A1, SESN1, TGFBI, TNFRSF21, FNBP1L, TNFRSF1A, CD40, TBC1D4, IFT54, IFI27, BCAT1, RPL6, BCL3, RPS4X, FKBP4, CCL3, BTG3, STAT1, CD83, FN1, RPS4Y1, LAT2, DNAJA4, EPSTI1, GSAP, EIF3G, TNFSF10, DNAJB4, RASSF2, ARHGAP10, TRIP10, PML, SCN2A, VAMP5, DYNLT1, RBPMS, IK, CASP1, RNASET2, HPGDS, MAMDC2, H4C8, ENG, GALNS, HSP90B1, DSE, COX7A1, HERPUD1, NFE2L2, EHD1, CLEC5A, CPQ, AREG, APOL2, FKBP5, UPF2, ZFP36L1, STX11, CXCL8, SLC16A10, FYB1, REL, FCGR1A, GADD45G, RB1, XYLT1, PVRIG, OGFRL1, RNF145, VIM, RPL23A, CD52, RALGAPA2, CPVL, NCF2, CASP12, SOCS2, PLAC8, SMARCA5, CST3, MT-ND4, IL1B, STEAP4, TMEM160, CXCL10, CSGALNACT2, PPIB, CFLAR, TPI1, SNX18, ATRAID, CLDN1, BATF, TREM1, LILRB5, HDAC9, IL1A, SGPL1, TMSB10, EGR2, HPCAL1, MRPL54, PITPNA, SPOP, TRANK1, RASSF4, CTSH, ATP6AP2, PRDM1, BAZ1A, VPS13C, HSD17B4, PSD3, CRIP1, GNPDA1, PLAAT4, ITGAV, SPATS2L, P2RY6, STMN1, GPC5, CEP85, UBE2L6, GAS6, SOD2, SUCNR1, CD58, PZP, CFL1, AP2S1, IRAK2, FGD4, FLI1, COPG1, PAN3, GGNBP2, SERP1, PSMB8, SLC49A4, OST4, NFKBIA, H1-0, ID2, MT-ND2, NRP1, TRAF1, PRPF31, CCL18, ARID5B, CD80, CCT3, CCNH, USP36, LRCH1, FNIP2, RABGEF1, KLF2, ANAPC11, RNASE6, PM20D2, NR4A3, MARCKSL1, PSME2, ADA2, CYBA, MT-CO1, NAGK, CALHM2, SCN1B, PTGS2, PTP4A2, CKB, APOBEC3A, CD74, MAP2K3, TAF4B, MT-CO3, NXPE3, CD36, KRAS, PEA15, SRP14, DCTPP1, PSENEN, PSEN1, ZC3H10, LAMTOR1, EEF2, ATF4, ARHGAP32, DNAJB1, CEBPB, PPARG, ETF1, LIMS1, NMD3, EGR1, LRIF1, ZFP36L2, ALDH3A2, ETV3, RPS24, CD274, TTYH3, DENND5A, DSTN, GCNT2, CD48, JUNB, GPX1, NPC2, PRKACB, PRMT9, C1QB, PABPC1, PTX3, RGS2, LTA4H, ATP1B1, SENP7, CHST11, SEMA4A, EIF3L, PTAFR, BABAM2, MAF, RPS2, ELL2, FBXO11, GPR84, RUVBL2, MT1X, DUSP1, ATOX1, CYRIB, CSTB, FCER1G, IGF1, SQSTM1, CCL17, FOLR2, BTG1, AKAP17A, TLN2, DNTTIP2, MT-ND4L, AIF1, COX7B, AKR1A1, HLX, ANAPC13, ENPP2, LDLRAD4, DPH2, LGMN, LHFPL2, ITSN1, RAPGEF2, ADCY7, PPP1R15A, SPARCL1, NR4A1, IST1, PHB2, CD1A, NDUFC2, BCL6, TMEM179B, NEU1, TRIB1, GTF2H5, CALD1, EEF1A1, LAPTM5, RPSA, MAP3K8, C1QC, CPED1, EIF2AK3, APOC1, PDIA3, NFKBID, TRIO, ATP5PO, EAF1, TM9SF2, SAV1, CELA2B, RNF149, CYBB, LRP1, LAP3, AXL, AOAH, NCF1, CHRNE, NDUFB8, HSPH1, PLEKHG2, DDX3X, TMBIM6, SPAG9, STYXL1, H1-4, IFFO1, TFG, PIK3AP1, NDUFS7, IFI44L, VMO1, CD2AP, CD4, CD200R1, YWHAH, APBB1IP, MICB, ZNF609, RGS10, TMEM156, TLR4, PLAUR, PLIN2, CALR, GRN, CHCHD10, LITAF, PSMB9, TNF, RAPGEF1, RNF213, G0S2, EREG, MT-ND3, ENTPD1, LILRA5, THBS1, RGL1, EIF4G1, GIMAP7, GPR137B, PDPN, BIRC3, DOCK10, CD69, BIN2, ASAP1, UBE2L3, BHLHE40, CISH, MT-ATP8, FRMD4A, FBXO21, METRNL, SMS, MANBA, GBP3, HSBP1, SLC2A3, NDUFV3, SPARC, TSC22D2, TAGLN, IL7R, ZCRB1, MZT2B, RGS5, CD44, IRF9, C1GALT1, RPN2, TPM2, TNIP1, CD163L1, IL1R2, TNNI2, MAP4K4, CCNL1, CCL2, MTSS1, AFF1, MS4A6A, ALCAM, TANK, RPS18, SLC11A2, RAMP3, RHEB, DDIT4, NRBF2, DYNLRB1, LMO2, LXN, IL18, ABCA1, NAGA, DUSP5, SERPINB9, CTSD, MB21D2, PLXDC2, GABRG3, ATP5MJ, CXCL3, JMJD1C, NABP1, LSP1, PELI1, GAS7, STAB1, TLR2, CCL4L1, FIS1, FAM13A, GIMAP4, LYN, ITM2B, SAMTOR, EID1, SAMSN1, IFI6, KLF6, CD47, FUCA1, ISG15, ADORA2B, OS9, B2M, SFPQ, MYO1G, NBN, RGS12, CIRSR, RIPK2, KIF5B, GPS2, CASP5, EIF4A1, KDM6B, IL10, ARL6IP4, PHB1, VDAC1, SNX9, MMP19, RAB5A, JDP2, CLU, BCAP31, SORBS3, CPM, PIK3R5, CLEC12A, MT-ATP6, PDLIM5, PTPN1, JARID2, COLEC12, RPL35, HMOX1, PBX1, RELB, BST2, RABAC1, HAVCR2, JMY, MT-CO2, CIAO2A, RARRES1, SOCS3, NDUFB2, OTUD1, ATP6V0E1, CD300LF, PSME1, AHNAK, NFKB2, SRRM2, COXFA4, ARHGDIB, MX1, RHOH, P2RY8, PFDN2, DUSP2, IGFBP7, IRF1, RHOB, MDM2, SLFN13, ADIRF, DDX1, P2RX4, CHD4, GPBAR1, TFRC, HIF1A
